Paper: PMC10985262
Gene lists read by software from the paper's tables and supplementary files (Rummagene). Names were converted to human gene symbols, whatever the organism studied; row order is not kept.

Column: fpubh-12-1287911.nxml-Table_3-Factors; fpubh-12-1287911.nxml-Table_4-Factors
Genes (12): C2, C3, CD82, CKLF, MIEN1, NUCLEOLIN, PLAC8, POLR3F, POLR3G, POLR3H, SUPT20H, TBL1XR1
